Paper: PMC4248291 (part 2 of 2)
Gene lists read by software from the paper's tables and supplementary files (Rummagene). Names were converted to human gene symbols, whatever the organism studied; row order is not kept.

Column: supp_gad.253302.114_Table_S3.xlsx-Cluster5-GeneName
Caption: Supplemental Material
Genes (904): A4GALT, ABCA1, ABCC4, ABCC9, ABCG1, ABHD5, ABHD8, ACTR1B, ACYP2, ADA, ADAMTS15, ADGRB1, ADGRB2, ADORA2A, ADPRS, ADRA2C, AFP, AGAP3, AGPAT3, AIDA, AK1, AKT1S1, AKT3, ALDH1A2, AMBP, AMFR, AMHR2, AMOTL1, AMT, ANAPC13, ANGEL1, ANKRD2, AP3S1, AP4S1, APH1A, APIP, APOA2, APOD, APOM, APOO, ARAP2, ARF5, ARG1, ARHGAP18, ARHGAP22, ARHGEF3, ARL13B, ARL2, ARL3, ARL6, ASPHD2, ASPSCR1, ATF6B, ATG5, ATP1B1, ATP5MF, ATXN7L3, B3GAT3, B3GNT2, B4GALT2, B9D1, BAD, BASP1, BAX, BBS7, BBS9, BCAR3, BCAT1, BCL10, BCL2, BCL7B, BCL7C, BDH2, BEND5, BEX2, BIVM, BMP7, BOK, BRI3, BRSK1, BTBD1, C1QTNF3, CABLES2, CABP1, CACNB3, CACNG7, CALR3, CAMK2N2, CASP8AP2, CBR1, CBR4, CBX1, CBY1, CCDC124, CCDC85A, CCDC90B, CCK, CCL25, CCNC, CCND1, CCT6A, CD248, CD99, CDC42SE1, CDC42SE2, CDCA4, CDH11, CDH15, CDH2, CDH22, CDH3, CDK16, CDKL1, CDKN1B, CDKN3, CENPI, CENPQ, CEP112, CETN2, CETN3, CFDP1, CGNL1, CGRRF1, CHAC2, CHCHD5, CHID1, CHMP2B, CHPF, CHST1, CHURC1, CIAPIN1, CIB2, CINP, CKLF, CLDN12, CLEC1B, CLEC9A, CLSTN1, CLYBL, CMBL, CMPK2, CNIH2, CNIH4, CNN1, CNTN1, COL14A1, COL15A1, COL1A1, COL26A1, COL2A1, COL3A1, COL4A6, COL5A1, COL6A1, COL8A2, COL9A1, COL9A2, COLEC10, COMMD1, COPB2, COPS3, COPS7B, COX20, COXFA4, COXFA4L2, CPA1, CPA2, CPNE2, CPZ, CRABP1, CRABP2, CREB3L3, CRISPLD2, CRLF1, CRMP1, CSHL1, CSN3, CTH, CTNNBIP1, CTU1, CXADR, CXCR4, CYB5A, CYP2S1, CYP39A1, CYYR1, DAAM2, DACT3, DAPL1, DCBLD1, DCN, DCUN1D5, DDC, DDR1, DDT, DDX25, DDX41, DDX47, DERA, DES, DGKZ, DHDDS, DHRS7C, DKK3, DLL3, DMRT2, DNAJB11, DNAJC10, DNAJC12, DNAJC15, DNAJC17, DNAJC18, DNAJC19, DNAJC24, DNM1, DPEP1, DPF1, DPYSL4, DRC8, DRG1, DTX4, DUSP22, DUSP23, DYNC1LI1, DYNLRB1, DYNLT2B, EBF1, EBF3, ECHDC3, EDNRA, EEF1AKMT1, EEF1AKMT2, EEIG1, EEIG2, EFNA4, EIF3E, ELAVL3, ELOVL4, ELOVL5, EMC2, EMC8, EMG1, EMILIN1, ENHO, ENO3, ENPP2, ENPP3, ENY2, EPDR1, EPHA2, EPHB1, ESM1, ESRRB, ETV4, EXO5, EXOC4, EXTL3, F2RL3, FABP7, FAM110D, FAM149A, FAM162A, FAM162B, FAM171A2, FAM32A, FAM89A, FAP, FAR1, FARP2, FBLN1, FBP1, FBXL12, FBXO2, FBXW4, FGD1, FGF8, FGG, FHL2, FIBIN, FIGNL2, FKBP2, FKBPL, FLNB, FLNC, FLT4, FLYWCH1, FMOD, FNDC4, FNDC5, FOXD1, FOXD2, FOXF2, FOXQ1, FSCN1, FSD1, FSD1L, FUT4, FXR2, FZD10, FZD2, FZD7, GABARAP, GABRR2, GALNT11, GALNT12, GALNT16, GAREM2, GAS1, GAS2, GATD1, GCSH, GEMIN6, GET1, GET3, GGA1, GGPS1, GINS2, GIPC1, GJA1, GJC2, GLIPR2, GLRX3, GMPR, GMPS, GNB1L, GNB4, GNE, GNG12, GNG2, GNPDA2, GP5, GP6, GPC1, GPC3, GPIHBP1, GPN2, GPR183, GPR19, GPRC5B, GPT2, GPX3, GPX8, GRB7, GRP, GSTK1, GSTM5, GTF2A2, GTF2B, GTF2H3, GTPBP1, HABP2, HAUS7, HAX1, HDDC2, HDDC3, HDHD3, HEBP2, HES5, HIC1, HIGD1A, HIKESHI, HINT3, HMGB3, HMGCR, HNRNPK, HOMER3, HOXB6, HOXB7, HOXC11, HOXC4, HOXC5, HOXC6, HPS6, HSBP1, HSD17B7, HVCN1, IER2, IER5L, IFT22, IFT25, IFT56, IFT74, IGFBP1, IGFBP3, IGLON5, ILF2, IMMP1L, INSC, INTS11, INTS5, IQCC, IRS1, ISL2, ISLR, ITGA1, ITGA2, ITGB3BP, JAKMIP2, KCNA5, KCNA6, KCNE3, KCNE5, KCNMB4, KCNQ1, KCTD15, KIF20A, KIF5C, KLF10, KLHL4, KRT10, KRT20, KRT28, KRT8, LACTB2, LALBA, LAMTOR2, LANCL2, LBH, LBX2, LCA5, LCA5L, LCK, LDAF1, LDLR, LDLRAP1, LEF1, LIN28A, LIX1, LMNB1, LPCAT1, LRFN3, LRFN4, LRIG3, LRP4, LRP8, LRRC17, LRRC3B, LSM11, LSM3, LSM4, LSM5, LUM, LY6G6F, LY6H, LY96, LYSMD2, LYSMD3, LZTFL1, MACROH2A2, MAD2L1, MADCAM1, MAGOH, MAGOHB, MANF, MAP3K14, MAPDA, MAPK8IP1, MARK1, MASTL, MCAT, MCCC2, MCTP2, MCTS2, MDK, MEA1, MED18, MED19, MED21, MED30, MED6, MED7, MEGF10, MEIS3, MELK, MEOX1, METRN, METTL15, METTL21A, MEX3D, MGMT, MIER3, MLX, MMRN1, MNAT1, MOB4, MOGAT2, MOK, MORN4, MORN5, MOSPD1, MPDU1, MPG, MPHOSPH6, MPPED2, MREG, MRM2, MRPL1, MRPL13, MRPL39, MRPL41, MRPL49, MTARC1, MTBP, MTERF2, MTFR1, MTMR9, MTX2, MUL1, MUTYH, MXRA7, MYL4, MYL7, MYO10, MYOG, NAA25, NAA38, NAE1, NARF, NARS1, NAT2, NAT9, NAV3, NCBP1, NCKAP5L, NCS1, NDUFA11, NDUFAF2, NDUFB11, NDUFB6, NECTIN3, NF1, NIPSNAP3B, NKAIN1, NKD1, NKX6-1, NMD3, NME1, NME5, NME7, NNAT, NODAL, NOS2, NPDC1, NPY, NSDHL, NSG1, NSMCE2, NT5C, NT5C3B, NT5DC2, NTMT1, NUBPL, NUDT1, NUDT21, NUF2, NUP35, NUP43, OAF, OAT, OPA1, ORC6, ORMDL1, OSBPL10, OSCP1, OSGEPL1, OSTC, P3H1, PACC1, PAIP2, PAK3, PALM2AKAP2, PANK2, PAPSS1, PATZ1, PAWR, PAX1, PCBD2, PCBP3, PCBP4, PCDH18, PCOLCE, PCP4, PCYT1A, PDCD5, PDGFB, PDGFRA, PDGFRB, PDK1, PDPN, PDZD11, PF4, PFDN2, PFDN4, PFDN6, PFKFB1, PFKL, PFKP, PGAM5, PGM1, PHACTR1, PHC2, PHETA1, PHLDA3, PHOX2B, PIEZO2, PIGA, PIN4, PITX1, PJA1, PKIG, PLEKHH1, PLEKHH3, PLEKHJ1, PLEKHO1, PLK2, PLOD2, PMP22, POC1A, POFUT2, POLL, POLR2D, POLR2K, POPDC1, POSTN, POU4F1, PPBP, PPIH, PPIL3, PPM1E, PPP1R11, PPP1R14A, PPP1R37, PPP2R2B, PRDM1, PRDX1, PRELID2, PRELID3B, PREX1, PRKAA1, PRKRIP1, PRRX2, PRTG, PSMC6, PSMD10, PSRC1, PTN, PTPN13, PTPRK, PTTG1, PWP1, QTMAN, RAB15, RAB31, RAB3A, RAB42, RAB9A, RAET1E, RAI14, RALA, RALGDS, RAMAC, RAMP3, RARRES2, RASSF3, RAVER2, RBFOX2, RBMX2, RBP1, RDH11, RELB, RELL1, RFLNA, RFTN2, RFXANK, RGL1, RGMA, RGS16, RGS9, RHOB, RHOJ, RLN1, RNF121, RNF122, RNF182, RO60, RPL17, RPL26, RPP30, RPS19, RTN1, RUFY2, RWDD1, RYK, S100A10, SALL4, SAP30, SAT2, SBDS, SC5D, SCHIP1, SCN1B, SCN4B, SCT, SDF2L1, SDHAF3, SDHC, SEC14L2, SELENOK, SEMA3A, SEMA3C, SEMA6B, SERP1, SERP2, SERPINB2, SERPINC1, SERPINF2, SERPINH1, SEZ6L2, SFRP5, SFT2D1, SGCB, SGTB, SH3BGRL, SH3BP4, SH3PXD2B, SHC2, SHF, SHISA2, SIX1, SKA1, SLC12A4, SLC14A1, SLC16A3, SLC20A2, SLC25A33, SLC25A39, SLC29A1, SLC2A1, SLC35F2, SLC38A4, SLC6A17, SLC8A2, SLCO2B1, SLF1, SMAD1, SMARCA1, SMARCD1, SMARCD2, SMOC2, SNAI1, SNAPC5, SND1, SNRPA, SNRPB2, SNRPE, SNRPN, SOX10, SOX9, SPATA24, SPATA7, SPOCK2, SPR, SPSB4, SQOR, SREBF2, SRI, SRP9, SRPX, SRPX2, SRSF10, SSU72, ST6GALNAC4, STBD1, STK39, STRA6, SULF2, SULT4A1, SUMF2, SUOX, SUPT3H, SUSD4, SVEP1, SYNM, SYT10, TAF3, TAFA5, TAGLN3, TBC1D16, TBCA, TBCB, TBPL1, TCEA1, TCEA2, TCEAL6, TCEAL8, TCF12, TCF15, TCF21, TCF3, TCF7, TGDS, TGFB3, TIMP3, TIPE3, TIPRL, TLE3, TLN2, TM2D1, TM4SF5, TMCC2, TMEM121, TMEM128, TMEM132C, TMEM151B, TMEM167A, TMEM170A, TMEM205, TMEM255A, TMEM45A, TMEM50B, TMEM70, TMEM8B, TNFRSF11B, TNNC2, TNNT3, TNPO1, TOX4, TPD52L2, TPM1, TPM2, TPM4, TPMT, TRAF4, TREML1, TRIB1, TRMT10C, TRNAU1AP, TRPC3, TRPC6, TRPS1, TSEN15, TSPAN17, TTC12, TTL, TUBB2B, TUBB3, TUBB6, TUBG2, TUSC2, TVP23A, TVP23B, TWIST2, TXNDC9, TYMS, UBAP1, UBE2A, UBE2D3, UBE2J1, UBE2M, UBE2N, UBE2V2, UBL4A, UBLCP1, UBTD1, UCK2, UFD1, UFM1, UGDH, UPP1, UQCRB, UQCRC1, UXS1, VAMP7, VASN, VASP, VBP1, VGLL4, VPS29, VPS37D, VPS45, VSIG8, VWA1, WASHC3, WDR17, WDR35, WDR74, WDR82, WDR86, WIF1, WIPI2, WSCD2, WT1, XPA, XRCC5, YRDC, ZBTB5, ZC4H2, ZIC1, ZKSCAN1, ZKSCAN5, ZMAT5, ZNF638, ZNG1A, ZNHIT2

Column: supp_gad.253302.114_Table_S3.xlsx-Cluster6-GeneName
Caption: Supplemental Material
Genes (907): AACS, ABCG2, ABHD13, ABHD16A, ABHD6, ABI1, ABLIM1, ABTB2, ACACB, ACADL, ACADSB, ACO1, ACOT9, ACTA1, ACTC1, ACTG2, ACTL6A, ACVRL1, ADAM19, ADAMTS2, ADAMTS4, ADAMTS9, ADAMTSL2, ADH1A, ADH5, ADIPOR1, AFAP1, AFM, AGPAT4, AIF1L, AIP, AKTIP, ALB, ALG14, ALX1, AMACR, ANKRD37, ANKRD40, ANKRD50, ANTXR1, ANTXR2, ANXA3, ANXA6, AP1S2, AP2A1, AP2A2, AP3B2, APBB1, APBB2, APCDD1, APLN, APLNR, APLP1, ARAP3, ARHGAP12, ARHGAP29, ARHGEF12, ARHGEF15, ARHGEF17, ARHGEF28, ARHGEF5, ARK2C, ARL1, ARL2BP, ARL4A, ASAP3, ASB4, ATL1, ATP2C1, ATP6V1H, ATP9A, ATXN10, AUTS2, B3GNT5, B3GNT9, B4GALT7, BACH2, BAG3, BATF3, BBS1, BBS5, BCAR1, BCHE, BET1, BET1L, BEX3, BGN, BICC1, BLMH, BLZF1, BMP1, BMPR1A, BNC1, BNIP1, BOC, BOD1, BTF3L4, C2CD2, C3, CALM1, CAMK4, CAMSAP2, CAPN10, CAPN6, CARD6, CARHSP1, CASK, CASKIN2, CAT, CAV1, CAVIN4, CCDC126, CCDC127, CCDC91, CCDC92, CCN1, CCN2, CCN4, CCNYL1, CD109, CD151, CD200, CD276, CD38, CD40, CD81, CDA, CDC42, CDC42BPB, CDC42EP1, CDC42EP4, CDC42EP5, CDH13, CDH5, CDO1, CDR2, CELF3, CEP170, CFAP20, CFAP45, CFL2, CHGA, CHGB, CHMP5, CHMP6, CHN1, CHPF2, CHST14, CHST3, CISD2, CLDN7, CLEC1A, CLIC1, CLIC4, CLIP3, CLNS1A, CMTM3, CNDP2, CNIH3, CNN2, CNN3, CNR1, COG6, COL16A1, COL1A2, COL23A1, COL4A5, COL5A3, COLEC11, COLGALT2, COMMD10, COPB1, COPS2, COPS4, COPZ2, COQ10B, CORIN, COTL1, CPAP, CPE, CPM, CPT1C, CPTP, CRADD, CRB2, CRBN, CREB3, CRIPT, CRYBG3, CRYZL1, CSE1L, CSRNP2, CTHRC1, CTTN, CTTNBP2NL, CUL2, CXCL12, CYB5R3, CYP51A1, DBH, DBN1, DCHS1, DCTN2, DDAH1, DDAH2, DDOST, DDR2, DDX28, DEDD, DENND2B, DENND2C, DEPDC1, DHCR7, DHRS7, DHRSX, DHX29, DIABLO, DLG5, DNAJB2, DNAJB5, DNLZ, DNTTIP1, DOCK4, DOK4, DOLK, DPCD, DRAM2, DRG2, DSEL, DSTN, DSTYK, DUSP14, DUSP8, DUSP9, DYNC1I1, DYNLL1, DYSF, DZIP1, EAPP, EBF2, ECSCR, EFEMP2, EFHC1, EFNA1, EFNA5, EFNB3, EFR3B, EGFR, EI24, EIF5A2, ELOB, ENC1, ENDOD1, ENTPD5, EPHB4, EPN2, ERBB2, ERCC1, ERCC3, ERI2, ERO1A, ERP44, ERRFI1, ESPL1, EVA1A, EVA1B, EVPL, EVX1, EXOC3L2, EXOG, EXT1, FAM114A1, FAM124B, FAM135A, FAM163A, FAM171B, FAM81A, FANCC, FARP1, FAT4, FBF1, FBN2, FBXL8, FBXW11, FERMT2, FGB, FGF18, FGFR4, FILIP1, FKBP14, FKBP7, FLRT2, FLT1, FMNL3, FOXA2, FOXC1, FRMD4A, FST, FZD1, G0S2, GAB1, GABARAPL2, GALE, GALNT10, GALNT18, GDPD5, GEMIN7, GFM2, GHR, GJC1, GMPPB, GNAI1, GNB1, GNG11, GNG5, GPATCH11, GPR143, GPRC5A, GPX7, GRAP, GREM2, GRPEL1, GUK1, GULP1, HAND1, HAND2, HAPLN1, HAPLN3, HBEGF, HDAC7, HDGFL3, HECW2, HEPH, HEXB, HEY1, HIF1A, HIP1, HMGB2, HMGN3, HOXA3, HOXA5, HOXB2, HOXB4, HPX, HS6ST2, HSD17B12, HSPA13, HSPG2, HUNK, IAH1, ID3, IFNAR1, IFNGR2, IGBP1, IGFBP2, IKBIP, IL17RD, IL20RB, INSM1, INTS8, INVS, IPO9, IQCB1, IRX1, ISLR2, ITFG1, ITGA5, ITGA9, ITGB1BP1, ITIH2, ITM2C, JAG2, KANK4, KAT5, KCNE2, KCNJ15, KCTD17, KCTD5, KCTD6, KDELR1, KDELR3, KIAA1217, KIF26A, KIF5A, KIFAP3, KIFC3, KIRREL1, KLC1, KLF13, KLF16, KRCC1, KRT2, KRT85, LAMA4, LAMC1, LAP3, LFNG, LHX6, LIG4, LIMA1, LIMCH1, LIX1L, LMNA, LPAR4, LPP, LRIG1, LRP10, LRRC20, LRRC55, LRRK2, LRRN1, LSS, LXN, LYPLA1, LYRM1, LYSMD4, MAGED1, MAGEE1, MAP1LC3A, MAP3K3, MAP4K3, MAP4K4, MAPK11, MAPKAPK5, MAPRE1, MARCKS, MARCKSL1, MBOAT2, MCAM, MCC, MCF2L, ME1, MED10, MED22, MEGF8, METRNL, MEX3B, MEX3C, MFAP2, MFHAS1, MFSD2A, MGAT4B, MGLL, MGP, MGST1, MIDN, MINDY3, MINDY4, MKRN3, MLLT11, MMP11, MMP15, MMP25, MOCS2, MORF4L2, MORN2, MPP1, MPRIP, MPZL1, MPZL2, MRAS, MRPL17, MRPL27, MRPL53, MRPS27, MSMO1, MSX1, MT-ND1, MTIF3, MVK, MXD3, MYH3, MYL1, MYL9, MYO1B, MYO1E, MYO6, NAXE, NCOA5, NDFIP1, NDN, NDUFA10, NDUFC2, NDUFS8, NECTIN2, NEDD9, NEFL, NEFM, NEK6, NELL1, NENF, NEO1, NES, NFATC4, NGFR, NGLY1, NHSL1, NICN1, NID1, NID2, NIF3L1, NKAIN4, NOTCH3, NRARP, NRAS, NRBF2, NRBP1, NRCAM, NRIP1, NSMCE3, NTAN1, NTF3, NTS, NUCB2, NUDT10, NUDT9, NUMB, OAZ2, OLFML2B, OLFML3, ONECUT2, OPN3, ORC5, P4HA1, P4HA2, PACRGL, PACS1, PACSIN3, PALM, PAQR8, PARD3, PARVA, PARVB, PBX3, PCCB, PCDH1, PCDH12, PCDH17, PCDH19, PCDHB6, PCDHGA9, PCP4L1, PDE10A, PDE4DIP, PDE6D, PDGFC, PDIA4, PDIA5, PDLIM5, PEX10, PEX3, PFN2, PGM5, PGPEP1, PHF13, PHLDA1, PHLDB1, PIGK, PIK3R3, PIR, PITPNB, PITRM1, PITX2, PKDCC, PKIA, PKNOX2, PLAC9, PLAT, PLEKHA1, PLEKHA8, PLEKHB1, PLEKHG4, PLK3, PLLP, PLOD1, PLPP2, PLS3, PLXNA2, PLXNB1, PODXL, POLB, POLK, POLR3D, POMT2, PON2, PON3, PORCN, PPFIBP1, PPIB, PPM1J, PPP1R2, PPP2R1A, PPP2R5B, PRDM4, PRDX4, PRELID1, PRKD1, PRKRA, PRMT2, PRND, PRNP, PROM1, PRRG1, PRRG2, PRRX1, PRSS12, PSMB1, PSMB7, PSMD13, PSMD6, PSMD8, PTH1R, PTPN1, PTPRG, PURG, PXDN, PYGB, QSOX1, RAB13, RAB2A, RAB30, RAD17, RANBP6, RAPGEF3, RAPGEF5, RARA, RARB, RARG, RASGRP3, RASIP1, RASL11B, RBBP9, RBMS1, RBPMS, RCAN3, RCBTB1, RCN2, RDM1, REEP3, RFC3, RHBDF1, RHOBTB3, RHOC, RHOD, RHOQ, RHOU, RHPN1, RIC8B, RILPL1, RIOK3, RIT1, RND1, RND2, RNF144A, RNF41, RNF7, RNFT2, RNPEP, ROBO1, ROBO4, ROPN1L, RSAD2, RSPO2, S100A13, S100A16, S100A8, S100A9, SAR1B, SARDH, SASH1, SAV1, SBK1, SCARF2, SCCPDH, SCD, SCFD1, SCPEP1, SCRN1, SDC1, SDC2, SDHAF1, SEC13, SEC22A, SEC23A, SEC24D, SEC61A2, SELENOM, SEMA3B, SEPTIN11, SEPTIN4, SEPTIN9, SERINC5, SERPINA6, SERPIND1, SERPINE2, SERPING1, SERTAD4, SESTD1, SFRP1, SGCE, SGK1, SGPL1, SGSM1, SHD, SHISA4, SHOC2, SIKE1, SIPA1L1, SIPA1L2, SIX2, SLC12A8, SLC12A9, SLC25A20, SLC25A25, SLC25A26, SLC25A29, SLC29A4, SLC2A13, SLC30A4, SLC35G2, SLC37A3, SLC39A3, SLC51A, SLITRK6, SLN, SLPI, SMARCD3, SMPD2, SMTN, SNAI2, SNAP47, SNCAIP, SNCG, SNN, SOBP, SORBS1, SORBS3, SORCS2, SOX18, SPATA6, SPDEF, SPECC1L, SPIN2A, SPRYD4, SRR, SRSF12, SSR3, STARD13, STARD3NL, STK40, STMN3, STMN4, STN1, STOML1, STOX1, STRAP, STX1A, STX6, STX8, SULF1, SUMO3, SURF1, SURF4, SYAP1, SYT13, TAC1, TAFA2, TANC1, TAPT1, TBC1D1, TBC1D17, TBC1D19, TBC1D7, TBC1D9, TBX5, TBXT, TCAF1, TCEAL3, TCF19, TEAD1, TEAD2, TEAD4, TECPR1, TECRL, TFPI, TGFB2, TGIF1, THBS1, THNSL2, THOC3, THOC5, TIMP1, TIPE1, TJAP1, TJP1, TLCD5, TLR4, TMC4, TMEM101, TMEM120A, TMEM123, TMEM126A, TMEM132A, TMEM14C, TMEM161A, TMEM168, TMEM177, TMEM184B, TMEM184C, TMEM204, TMEM218, TMEM41B, TMEM88, TMEM98, TMSB10, TMTC4, TMX1, TNFAIP1, TNFAIP2, TNFAIP6, TNFRSF10B, TNFRSF19, TNFSF12-TNFSF13, TNK2, TNNT2, TNS2, TPBG, TPD52L1, TRABD, TRAM1L1, TRAPPC3, TRDMT1, TRIM16, TRIM2, TRIM45, TRIM62, TRIO, TSFM, TSHZ1, TSPAN12, TSPAN13, TSPAN15, TSPAN9, TTC23, TTC39C, TTC9, TTPAL, TUBA1A, TUBB1, TUG1, TULP3, TUSC3, TWF2, TXNDC15, TYK2, TYRO3, UACA, UBE2E3, UBL3, UBXN8, UCHL1, UGP2, UNC119B, UNC5A, UNC5B, UPK3B, USP13, USP30, USP42, USP45, USP6NL, VASH2, VKORC1L1, VMA12, VPS26B, VPS26C, VPS72, VTN, WBP1, WDR1, WDR33, WDR54, WDR6, WFDC2, WFIKKN1, WIPI1, WNT5A, WNT6, WTIP, WWTR1, XBP1, YAF2, YIPF1, YKT6, YWHAQ, YY2, ZC2HC1A, ZCCHC12, ZCCHC18, ZDHHC2, ZFP41, ZFP82, ZFP90, ZIC2, ZKSCAN4, ZMAT3, ZNF250

Column: supp_gad.253302.114_Table_S3.xlsx-Cluster7-GeneName
Caption: Supplemental Material
Genes (405): AAK1, ABCB10, ABCB6, ABCG4, ABL2, ACP5, ACSS1, ACVR2B, ACY3, ADAMTS14, ADAT3, ADD2, ADRA2B, AHSP, AKAP7, ALAS2, ANGPT2, ANK1, ANKRD13B, ANO1, APBA2, APOLD1, AQP3, AQP8, ARC, ARHGDIG, ARL5B, ARRDC2, ARRDC3, ARSG, ARTN, ASB17, ASXL3, ATF5, ATG4D, ATP1B2, BAZ1B, BBC3, BIN1, BLM, BLVRB, BMF, BMP2K, BMP4, BNIP3, BPGM, BRCA2, BRPF3, BRWD3, BTAF1, BTBD3, C1QTNF4, CACNA1H, CACNA2D1, CAMK1G, CAMK2N1, CAMSAP1, CBLB, CCND2, CD36, CDC25B, CDC42BPA, CDCA8, CEBPD, CGN, CHCHD10, CHKA, CHST11, CISH, CITED4, CLEC12A, CLMN, CLTRN, CNTF, COL7A1, COX6B2, CPOX, CROCC, CSGALNACT1, CSNK1E, CYGB, DACH1, DAPK2, DDI2, DENND6A, DHFR, DHRS11, DMXL2, DNAJA4, DOCK5, DOP1B, DPYSL2, DTX1, DUSP4, DUSP6, DUSP7, DYNC2H1, E2F2, EFS, ELL2, EPOR, ERMAP, ETV2, ETV5, FAT1, FBRSL1, FECH, FIGN, FLRT3, FOXP4, FRAS1, FREM1, FXYD6, GADD45A, GADD45G, GATA1, GDNF, GHRL, GLI1, GLI3, GPAT2, GPR20, GPRC5C, GREB1, GRINA, GRIP1, GRTP1, GYPA, HDAC6, HEMK2, HERC1, HHIP, HIC2, HIPK2, HMBS, HMGCS1, HMGN5, HNRNPLL, HOXB3, HOXB5, HOXB8, HOXB9, HOXC9, HOXD10, HOXD8, HOXD9, HPN, HSD3B1, HSD3B2, HSPB8, HTT, HYCC2, ICAM4, IRS2, IRX3, ITGA3, ITPKA, JAM3, JOSD2, KALRN, KATNAL1, KATNB1, KBTBD11, KCNK5, KCNN3, KCNN4, KEL, KIF26B, KLF1, KLF14, KLHL12, KNTC1, KSR1, L1TD1, L2HGDH, LAMA1, LARP1B, LCORL, LEMD3, LGI2, LHPP, LMTK3, LMX1A, LRP11, LRP3, MAFF, MAGEB16, MAGEE2, MAGI1, MAGI3, MAP4K5, MAPK1IP1L, MARCHF11, MAST2, MDFIC, MGST3, MICAL3, MOG, MORC4, MOSMO, MRAP, MRFAP1, MST1, MTSS1, MVB12B, MYH7B, NCF4, NCK2, NDRG1, NECAB2, NECTIN1, NFIL3, NFYB, NINL, NIPA1, NLGN3, NLK, NOCT, NOX4, NR1I4, NR2F1, NR5A2, NRP2, NRXN2, NUDT11, NUDT4, NXPE2, OLFM1, OTUB2, P2RX2, PADI2, PAQR6, PARD6G, PARM1, PCSK6, PDE4B, PDE7A, PDGFA, PDIA2, PDK4, PDS5B, PDZD8, PDZK1IP1, PEG10, PEG3, PELO, PFKFB4, PGM2L1, PIGQ, PIM1, PIM3, PKHD1L1, PKLR, PKP2, PLAU, PLCG1, PLEK2, PLEKHA3, PNPO, PNRC1, POPDC2, PPOX, PPP2R1B, PRDX2, PRDX3, PRKCI, PROKR1, PROX1, PRR5L, PSD, PSME4, PTPDC1, PTPRD, PTPRU, PURA, QKI, QRICH1, RABGEF1, RAD51, RAP2A, RASD1, RCAN2, REEP6, REP15, REV3L, RGS12, RHAG, RHD, RND3, RNF11, RNF123, RNF128, ROR2, RRAGD, RRM2, RSPO1, RSPO3, RYBP, SAC3D1, SAMD14, SCUBE1, SCUBE3, SELENOW, SEMA5A, SENP2, SERINC2, SERTAD2, SFPQ, SGO1, SH2D3C, SH3YL1, SIRT1, SLC11A2, SLC12A2, SLC18A1, SLC20A1, SLC22A23, SLC25A21, SLC25A37, SLC25A38, SLC2A4, SLC38A5, SLC39A8, SLC43A1, SLC4A1, SLC5A2, SLC6A9, SLIT1, SMARCA5, SMG1, SNCA, SNTB2, SNX11, SOCS3, SOX11, SOX4, SP2, SPHK1, SPRY1, SREBF1, SSBP3, SSH1, SSX2IP, ST3GAL6, STAB1, STAMBPL1, STEAP3, STIL, STON2, STX2, SVIL, SYNE2, SYNPO2, TBC1D4, TBX1, TBX3, TBX4, TCERG1L, TENM4, TENT5C, TFRC, TGFBI, TIPARP, TLCD4, TLE1, TLL1, TMEM184A, TMEM26, TMOD1, TMOD4, TNK1, TNRC6B, TOX3, TRIB3, TRIM10, TRIM59, TRIM71, TSPAN33, TSSK1B, TTC39A, TTYH1, TUBB, TUFT1, TXNRD2, UBAC1, UBASH3B, UBE2L6, UBE3A, UBTD2, UFSP1, UNC5C, UROD, UROS, USP31, VCAN, VWCE, WASF1, WDR81, WRAP53, YEATS2, ZC3H15, ZDHHC22, ZFHX4, ZFPM2, ZNF423

Column: supp_gad.253302.114_Table_S3.xlsx-Cluster8-GeneName
Caption: Supplemental Material
Genes (448): ABRAXAS2, ACIN1, ACOT1, ACP1, ACTL7B, AFDN, AFG2A, AHCY, ALDH8A1, ALG11, ALKBH2, ANXA7, APOC2, ARHGAP32, ARNT, ARPC4, ASNS, ATG10, ATP6V0A2, BARHL1, BARX2, BBS12, BCAS2, BCCIP, BCKDHB, BCL2L12, BOLA1, BOLA3, BRD4, BUB1, C1QTNF12, C5AR2, CAB39L, CAMKK1, CAP1, CARS1, CASP3, CBX5, CC2D2A, CCDC59, CD4, CDC27, CDK9, CELF1, CENATAC, CENPK, CENPL, CENPP, CENPV, CEP85, CEP89, CHCHD6, CHCHD7, CHTF18, CIAO2B, CIMAP1C, CIT, CKS1B, CKS2, CLCN5, CNEP1R1, CNOT10, CNOT8, CNTN5, COX16, COX7B, CRACR2A, CRLS1, CSRNP3, CSTF2, CUL7, CYB5R4, CYP17A1, DARS1, DAXX, DCPS, DCTN5, DCUN1D1, DDX6, DECR1, DGCR6, DHCR24, DIMT1, DIS3L2, DPP8, DPY30, DSCC1, DSN1, EDN2, EEF1E1, EGLN2, EIF4E, EIF4EBP2, EIF5, ELP2, EMC6, ENDOG, ENTR1, ERCC8, ERMN, ESCO1, ESPNL, ETF1, EXO1, FABP3, FAM107B, FAM133B, FANCB, FCF1, FGFBP1, FIP1L1, FKBP3, FMC1, FMNL2, FMO3, FPGS, FRG1, FXN, FXYD1, G2E3, GALNT1, GALNT7, GCAT, GDF1, GFM1, GFRA4, GINS1, GLOD4, GNAI2, GNAZ, GNL3L, GON4L, GP9, GPANK1, GPBAR1, GPN3, GRB10, GSTZ1, GTF2H1, GTF3C1, GTPBP8, H1-5, H2AC1, H2AC21, H2AC4, H2AX, H2AZ2, H2BC3, H3C1, H3C11, H3C3, H3C8, H4C11, H4C12, H4C14, H4C16, H4C3, H4C4, H4C9, HACD1, HACD2, HADH, HAPLN4, HASPIN, HAUS6, HDAC3, HMGB1, HNF4A, HNRNPL, HNRNPUL1, HP, IDH1, IFNA5, IFT27, ILKAP, INO80C, IPO5, JDP2, KCNJ2, KDM5A, KEAP1, KGD4, KIF3A, KNL1, KPNA3, KYAT3, L3MBTL3, LAMP3, LARS1, LCP1, LEPR, LONP2, LPGAT1, LRP6, LRRCC1, LSM12, LSM6, LSM7, LUC7L3, LYRM2, MCRIP1, MCRS1, MED25, MED31, METTL1, METTL16, METTL3, MID1IP1, MIGA2, MKNK1, MKRN1, MMAB, MMD, MMP17, MND1, MORC3, MOSPD2, MPC2, MPHOSPH10, MRPL11, MRPL12, MRPL16, MRPL22, MRPL30, MRPL33, MRPL34, MRPL38, MRPL40, MRPL48, MRPL54, MRPL55, MRPS10, MRPS14, MRPS18C, MRPS22, MRPS24, MRPS28, MRPS9, MSL3, MSRA, MTDH, MTHFD2, MTMR14, MYBL2, MZT2B, NAA10, NDC1, NDUFA5, NDUFAB1, NDUFAF4, NDUFB10, NDUFB5, NDUFS6, NEK4, NEK7, NELFCD, NFATC2IP, NIP7, NIT2, NLE1, NME4, NOL10, NOP10, NOSIP, NPHP1, NPHP4, NSF, NUBP1, NUDCD2, NUDT5, NUP188, NUP37, NUP54, NWD1, NXT1, NXT2, OAZ3, ORC4, PABPC4L, PAIP1, PALS1, PANX1, PAPOLA, PASK, PDCD2L, PDHB, PEBP1, PFDN1, PGP, PIGX, PIH1D1, PKN2, PLA2G2E, PLAG1, PLEKHM2, PMM1, POC1B, POLD3, POLR1F, POLR1G, POLR2C, POLR2F, POLR2H, POP1, PPID, PPIL1, PPIP5K2, PPP1R14B, PPP1R16A, PPP1R8, PPP6R2, PQBP1, PREP, PRPF3, PRR3, PSMA4, PSMB3, PSMD7, PSMG3, PSMG4, PTOV1, PTPMT1, PUS3, QTRT1, RAB8A, RABEPK, RABL2A, RAD1, RAD23B, RASSF2, RBM14, RBM3, RBM8A, RCC1, RCC2, RCOR2, REXO1, RHOT1, RIOK2, RNASEH2B, RNF141, RNF148, RNF166, RP9, RPL14, RPL22L1, RPL23A, RPL26L1, RPL30, RPL32, RPL35, RPP21, RPP38, RPP40, RPRD1A, RPS15A, RPS4X, RPS6KA6, RRP1B, RRP7A, SAP30BP, SARM1, SASS6, SCFD2, SCRN2, SCRT2, SECISBP2, SEPTIN10, SF3B1, SFSWAP, SGK3, SHCBP1, SINHCAF, SLC25A44, SLC2A12, SLC47A1, SLC60A1, SLC7A5, SMARCE1, SMN1, SMS, SNRNP25, SNRNP35, SNRNP40, SNRPA1, SNRPD1, SNRPD2, SNRPD3, SNRPG, SOX1, SPATS2, SPCS2, SRPK2, SRSF11, SSBP1, SSBP2, ST8SIA4, STARD4, STOML2, SUV39H1, SYNCRIP, TAF1D, TAS1R3, TDG, TDP2, TERF2, TFB1M, TGIF2, THYN1, TIMM10B, TIMM23, TKT, TM2D3, TMEM40, TMEM54, TNFSF12, TOMM20, TOMM5, TOP3B, TPP2, TRAIP, TRIP13, TRNT1, TSLIG1, TTC32, TTLL6, U2AF2, UBE2E2, UFSP2, USP28, USP36, UTP14A, VRK1, VRK2, WDFY1, WDR45B, XYLB, ZBTB12, ZC3H8, ZFX, ZFYVE19, ZKSCAN3, ZMYND8, ZNF148, ZNF292, ZNHIT1, ZRANB2, ZSWIM7
